Source: Rummagene, which extracts columns of genes from supplementary tables. Genes are given as human symbols even where the study used another organism, and not in the table's order.

Genes (88): SGSH, CHAF1B, TRO, HDX, SMIM17, CACNG2, MOCOS, DOC2B, KCTD2, ARHGDIG, SHANK1, HAP1, NOP56, SREBF2, PDE4C, SARM1, SPHK2, PHLPP2, TP53RK, DEPDC5, ZSCAN5A, DMKN, SYNE4, SEZ6, ARHGEF9, CACNG1, FSD1, SEZ6L2, RBM11, ARHGAP44, AKAP8, PVALEF, PCBP3, MMD, CNFN, TMX4, EFNA2, SYNJ1, RINL, ALG12, TANC2, TSPYL2, ACSL4, EPB41L1, CHD3, KLK7, PIP4K2B, ELAVL3, UNC119, LRRN4, ZNF584, MAP2K4, PGAP3, ZNF512B, L3MBTL2, RSPO4, ATXN7L3, RSPH14, MN1, TMEM97, SLC35E1, PRRT2, SMIM45, ZNF667, PAFAH1B3, NIPSNAP1, ZNF132, SEPTIN5, KRABD4, ANKRD24, PTPRT, SERPIND1, MMP24, KLK10, NAA20, MGAT5B, MYADML2, SLC16A2, PSMD7, NAPA, REX1BD, CDH13, KLF16, CPT1C, CBX8, CCDC106, TGFBR3L, TIMM29
Column: elife-70779-fig8-data2.xlsx-Raw_enrichment_results-Unnamed_1877
Caption: of the adjusted p-value of each term. See also Figure 8—source data 1 and **Figure 8—source data 2**  Enrichment results of the genes in the consensus module (colored ‘turquoise’)

Genes (89): IQSEC2, MPND, PITPNB, PVALB, ZNF582, TNFRSF13C, KLK5, APC2, FSCN2, FBXO27, SIM2, CBX4, PEG3, RANGAP1, NF2, TMEM74B, ZFP28, TMEM59L, CYB561, WIZ, GLCE, SAMD10, PGAP6, PLCB1, SPAG4, SHD, CSNK1G2, KCNAB3, KLHL10, AMER1, PHLDB3, ZNF324B, SLC26A11, ALKBH6, NOTUM, SULF2, EPN1, BCR, SNAP29, RUNDC3A, RLIM, PSMD12, CFAP61, TK1, ZNF653, ELAC2, ZNF821, MOV10L1, ZNF541, PAK3, DLGAP4, TULP2, NOG, CDIPT, SEPTIN3, SSBP4, SRSF6, DNAJC28, MAGEH1, YWHAH, PWWP3A, NECAB2, ARMC7, GLG1, ARHGAP44, ZNF132, NRIP1, COL6A1, KLK10, IGLON5, VMA12, PIGS, PTPRA, RPH3AL, PROSER3, CTXN1, KCTD13, PSMD3, LASP1, AP2A1, SMARCA4, SLC9A7, PRR19, MED26, APOOL, ZNF667, FHOD3, GNB1L, GIT1
Column: elife-70779-fig8-data2.xlsx-Raw_enrichment_results-Unnamed_1878
Caption: of the adjusted p-value of each term. See also Figure 8—source data 1 and **Figure 8—source data 2**  Enrichment results of the genes in the consensus module (colored ‘turquoise’)

Genes (91): ZNRF1, ZSCAN5A, PANX2, JPT1, DHDH, LIAT1, NDRG3, COX10, ZFP28, ZNF441, AP1M1, ACE, MBTPS1, DGKE, ATF5, XBP1, ZNF324, RTL10, KLK7, TCF20, USP51, MSL1, ZNF470, ZNF575, KLHL26, SPC24, KLHL13, NEXMIF, ELAVL1, SMIM45, SEZ6L2, BTBD2, USP25, NPHS1, VSIG10L, TMEM38A, GART, CELF4, ENDOV, RFPL2, L3MBTL1, CABP7, ALOXE3, DIAPH2, ALDOC, ELL, PLCB4, DRICH1, KCTD17, AVP, UBXN6, ZSWIM9, UNC119, KPNA2, SARM1, FSD1, INSM1, LRFN1, ARHGDIA, RAB11FIP3, P2RX6, PLK5, RAC3, FAM171A2, APC2, DOC2A, LAMP5, SNPH, MAGED2, USP11, SPATC1L, PSMD7, TBC1D16, ZNF304, ZNF667, ACLY, ASB12, MEGF8, CLIP3, IGLON5, PGS1, HLCS, KIF23, LASP1NB, RBM12, ELAC2, SLC38A8, TCEA2, KCNB1, CORO6, ZC3H7B
Column: elife-70779-fig8-data2.xlsx-Raw_enrichment_results-Unnamed_1879
Caption: of the adjusted p-value of each term. See also Figure 8—source data 1 and **Figure 8—source data 2**  Enrichment results of the genes in the consensus module (colored ‘turquoise’)

Genes (87): HS3ST3B1, DENND6B, AKAP1, DUS1L, ARVCF, SLC2A11, EPS15L1, MBTPS1, GLG1, KCTD13, ZNF41, COX10, FAM222B, RAPGEFL1, RAB3D, ZDHHC15, ZNF69, DSN1, KREMEN1, RRP7A, SEPTIN3, SIN3B, KLK10, CNFN, DYRK1A, LHB, ZNF529, TMEM191C, B4GALT5, ARSG, SMIM17, SYN3, RNF215, ZC3H12B, KIRREL2, TMPRSS6, SLC6A4, HES7, TLCD3B, REXO1, OPRL1, HSDL1, KCNH6, SGSH, ZFP1, MAFG, PLK5, PHF20, NAPB, SEMA6B, TEF, TOX2, ZNF749, SIRPA, JSRP1, ZFP28, SLC5A3, PCDH19, UBQLN2, PIGS, TRO, PCNT, PIGQ, REX1BD, TIMM50, ISM1, GGA3, ZNF473, TIMP2, VPS53, CHODL, RIT2, LRRC49, MPND, MEIOC, TMEM143, NPTX1, ZBTB45, UBOX5, CRTC1, XRCC1, PAK5, HAS1, ZNF385C, PLXDC1, ZNF317, ZCCHC12
Column: elife-70779-fig8-data2.xlsx-Raw_enrichment_results-Unnamed_1880
Caption: of the adjusted p-value of each term. See also Figure 8—source data 1 and **Figure 8—source data 2**  Enrichment results of the genes in the consensus module (colored ‘turquoise’)

Genes (88): ADAT1, ZNRF1, PGRMC1, CANT1, VSIG10L, SSTR3, CCDC47, HS3ST3B1, PRDM15, TIPE1, WIPF2, SPATA2, PHLDB3, ZNF286A, EPX, THAP10, FITM2, AR, KLF16, HSDL1, MAPK3, ANKEF1, MYADML2, GEMIN4, GRB2, ZNF649, ZNF835, ZCCHC3, LINGO3, TOM1, MAGEH1, SLC35E1, ALDOC, ZNF878, SYNDIG1, SELENOV, TCF20, SLC26A11, CSTF2, RASL10A, ADAD2, LRFN3, KCNC3, NF1, ZNF382, UNC119, ATP6V0A1, HOMER3, TANGO2, FASN, KCNN4, CABIN1, PACSIN2, BLCAP, FLOT2, STK35, OCEL1, SSTR2, PLPPR2, ELK1, FASTKD5, IL17RA, SETBP1, LIN7B, DBF4B, PPP2R1A, UBE2L3, SYNGR4, VAMP2, MAGEE1, RPTOR, OR7D2, ZNF470, EPB41L1, CACNB1, LOC102724594, NCAM2, DOC2A, DOP1B, TASP1, SPIN3, DESI1, PPP6R2, VN1R1, UBXN6, TMEM59L, RAB40C, SLC35E4
Column: elife-70779-fig8-data2.xlsx-Raw_enrichment_results-Unnamed_1881
Caption: of the adjusted p-value of each term. See also Figure 8—source data 1 and **Figure 8—source data 2**  Enrichment results of the genes in the consensus module (colored ‘turquoise’)

Genes (88): PJA1, BCAS4, TMEM121B, ADORA2A, DHRS13, SMIM17, STAC2, NOTUM, ZNF772, MED26, KCNJ14, ZFP1, TMC2, GLOD4, TTPAL, ZNF48, APMAP, USP51, VAT1L, TMPRSS9, SPIN2B, C19orf73, ZNF567, GARIN5A, YPEL1, NNAT, RBFOX3, APP, SUGP2, ATRX, ZNF615, RBM11, DDA1, COASY, TLCD3B, LRRC37B, SBF1, KLHL26, NDUFAF5, ZNF28, DHPS, WFDC1, TINCR, NRSN2, SYNE4, ZNF630, AP1B1, CDC6, EVPL, HAS1, TTC19, FAM222B, TIPE1, BAIAP2, ZNF45, RRP7A, PFAS, ZNF575, ELAVL3, SNAP25, TSPOAP1, COG1, ADAD2, LZTS3, RASD2, TTLL1, ZNF286A, ADAM11, CSNK1G2, CCDC188, PEG3, SLC37A1, ENDOV, NR2E3, CHAF1B, ARK2N, MEI1, PIGS, STEEP1, CSNK1D, RHBDL1, ELFN2, GH1, ZNF559-ZNF177, DLGAP4, DYRK1B, TRMT2B, OSBP2
Column: elife-70779-fig8-data2.xlsx-Raw_enrichment_results-Unnamed_1882
Caption: of the adjusted p-value of each term. See also Figure 8—source data 1 and **Figure 8—source data 2**  Enrichment results of the genes in the consensus module (colored ‘turquoise’)

Genes (89): RHOT1, CENPV, RAB37, FTSJ1, RAC3, ZNF468, TMEM35A, SAFB, ZNF426, DNAAF9, DRG1, GNG7, ZNF829, TMEM38A, ARMC6, ADAMTS5, ISM1, TUBA8, ADAT1, ZNF304, UBQLN2, ALDOC, NALF2, FOXK2, HAP1, SCN4A, TTC19, SEZ6, PCSK2, SENP8, ENTPD6, PVALEF, ASPDH, GALR2, ZXDB, SIM2, EFTUD2, PPP2R1A, ZNF689, FLOT2, WFDC1, CYTH2, RANGRF, NPTX1, TTLL12, GTPBP3, ZNF222, PGK1, NEFH, NOP56, CLIP3, ZNF280B, UPB1, TINCR, MEAK7, BTBD2, VSTM2L, ACR, TRIB3, ZNF653, ADNP, SREBF2, PPFIA3, NKRF, ZNF649, MAPK3, CDYL2, PSMC4, ZNF749, CBX8, SERINC3, MLX, WDR4, MTMR4, FOXRED2, WDR24, ARK2C, CRTC1, XRCC1, ZNF835, ZNF549, RTN4R, DSN1, NRIP1, FBXL20, PDXP, FBXW9, PACSIN2, MRM3
Column: elife-70779-fig8-data2.xlsx-Raw_enrichment_results-Unnamed_1883
Caption: of the adjusted p-value of each term. See also Figure 8—source data 1 and **Figure 8—source data 2**  Enrichment results of the genes in the consensus module (colored ‘turquoise’)

Genes (91): RNF157, ZNF749, ZNF610, HEMK2, SAFB, ZNF529, HLCS, NF2, UNC13A, BFSP1, CSNK2A1, ZNF223, SLC25A42, DLG3, KCNK15, RETREG3, DGCR6, PORCN, SRC, FAM222B, GLA, DHRS13, LRRC4B, CFAP119, RPTOR, USP25, TNPO2, SLC17A7, ZNF287, HSD11B1L, PEG3, FBXL16, SIN3B, ZNF48, MCAT, NMT1, SEPTIN6, ZNF562, PARP6, SPIN3, DUS1L, RGS9, NDUFAF5, RAB40B, HOMER3, ATRN, GCAT, VN1R1, ST8SIA5, PPM1E, USP10, TIMM22, RSPH14, ZNF546, PKNOX1, ZNF74, RHBDL3, PYGB, PTPRA, BORCS8, ZNF615, MOCS3, FSCN2, MPPED1, PLCXD1, GIT1, LMTK3, CENPN, ZNF875, EIF4ENIF1, ZNF416, NDEL1, NEUROD2, HDX, CBX4, TTI1, CENPV, FADS6, ZNF28, VAT1L, SGSM1, IRGQ, DIRAS1, ARHGEF9, ZNF845, KLHL10, ECSIT, AP3D1, MEAK7, TNFRSF13C, CACNG2
Column: elife-70779-fig8-data2.xlsx-Raw_enrichment_results-Unnamed_1884
Caption: of the adjusted p-value of each term. See also Figure 8—source data 1 and **Figure 8—source data 2**  Enrichment results of the genes in the consensus module (colored ‘turquoise’)

Genes (92): FASN, ADISSP, TBC1D16, SLC32A1, GNAZ, NCAN, PRPSAP1, PISD, MAP1S, ACBD4, SUGP2, POLR3F, AMER1, GRK3, KCTD2, SCARF2, BAIAP2, ZNF549, SULT2B1, SMIM45, PNPLA5, RWDD2B, ZNF233, CFAP119, USP10, LONP1, HDHD2, DYRK1A, GNG13, ZNF287, CORO6, CABP7, ZNF468, C17orf75, ARMCX2, RTBDN, MYH10, THOP1, KCNN4, ZNF530, SRXN1, CCDC144A, OCEL1, JSRP1, KCTD17, ZNF749, TUBG1, PGAP3, TRIM37, ARHGDIA, CMIP, CELF6, CDYL2, ZNF780B, RIMS4, APOOL, ZMYM3, BLCAP, TBCD, EBP, ZNF689, ANKRD54, MACROD2, CACNG5, SEZ6, U2AF1, PRKCG, UPF3B, SCAF1, NCAM2, ACLY, SYT3, ABR, KIAA0513, PPP2R1A, DGCR2, FBXL19, ASMTL, KCNG1, BORCS8, FLOT2, ZNF528, GINS1, ZNF569, PIN1, ZNF441, ZNF567, SULT4A1, GALR3, AVP, HSD11B1L, SPIN2B
Column: elife-70779-fig8-data2.xlsx-Raw_enrichment_results-Unnamed_1885
Caption: of the adjusted p-value of each term. See also Figure 8—source data 1 and **Figure 8—source data 2**  Enrichment results of the genes in the consensus module (colored ‘turquoise’)

Genes (93): CTIF, ICAM5, LZTS3, RNF113A, ARIH1, LINGO3, CACNG8, ZNF772, AR, INSL3, ATP9A, APP, SLC6A4, GIT1, DHRS13, CDH13, ZNF69, PITPNB, CACNG4, PNPLA3, ZNF385C, LONP1, YWHAB, CACNA1H, EIF3L, GSE1, NANP, CSNK1D, BABAM1, FBXL19, ZNF780A, ZNF845, SHANK1, QTGAL, ZNF534, MAFG, FLRT3, NONO, B3GALT5, TBC1D25, TUBG2, SCRT2, ZNF285, BEX5, CCT8, CCDC157, CRK, ACTR5, ZNF549, ZNF610, PRMT1, CCDC144A, KLHL22, NNAT, ZNF570, RCVRN, MAST1, PLD6, ARMC7, ASMT, UBE2O, ARMC6, BCR, PSMD3, LYPD5, PSMD11, PNPLA5, MLLT1, TCF20, FSCN2, SGSH, SLC16A8, ZNF829, CENPN, SEPTIN5, CDC25B, SMG8, ZNF134, NCAN, DBP, KIAA0513, CHM, SSTR3, RRP1B, SLC24A3, DEPDC5, HAPLN4, STX1B, ZNF554, ZC4H2, ZNF416, CFAP119, HEXIM1
Column: elife-70779-fig8-data2.xlsx-Raw_enrichment_results-Unnamed_1886
Caption: of the adjusted p-value of each term. See also Figure 8—source data 1 and **Figure 8—source data 2**  Enrichment results of the genes in the consensus module (colored ‘turquoise’)

Genes (92): TM6SF2, WDR13, PPP1R16B, KCNN1, PLD6, DDRGK1, MYADM, GRIK1, MLLT1, MBOAT7, TMPRSS9, YWHAH, FLCN, ADAMTS5, PANK2, DRICH1, NALF2, RNF215, KLK5, PI4KA, PSPN, ZIK1, ELFN2, HAPLN4, SLC16A8, NF1, NAA20, MAP3K10, CACNG1, FOXK2, MSL1, GSE1, MYADML2, HEXIM2, TMEM255A, ZNF223, STX1B, FAM110A, RRP7A, ZNF154, ARSL, SLC26A11, ZNF551, ZNF878, XBP1, SLC25A42, TPSB2, FBXL19, CYGB, CPT1C, IGSF5, NHSL2, GNB1L, ZNF585A, BBS4, ARHGDIA, ZNF416, ZNF556, ZC3H12B, CDK5R1, JPT1, RAD23A, SEZ6, DYM, MCTS2, CCR10, ZNF229, SLC6A4, GDPD1, CA11, TMEM184B, PDXK, ZNF668, GAS7, ABHD8, KCNH4, SAMM50, TMSB15A, ACTR5, SLC43A2, ZNF28, CLUL1, ZGLP1, NAP1L3, PCSK2, NECAB2, CYP24A1, WFDC2, C16orf95, CMIP, SIPA1L3, PNPLA3
Column: elife-70779-fig8-data2.xlsx-Raw_enrichment_results-Unnamed_1887
Caption: of the adjusted p-value of each term. See also Figure 8—source data 1 and **Figure 8—source data 2**  Enrichment results of the genes in the consensus module (colored ‘turquoise’)

Genes (92): NF1, C16orf95, ASIC2, BFSP1, MAST3, RASL10A, SEC14L4, ZNF468, GIT1, BORCS8, FDX2, LRRC37B, DDA1, SLC38A8, SCO1, STX1B, PACSIN2, NACC1, TIAM1, ZNF180, TM6SF2, PPP1R16B, MXRA7, GNG7, SAMM50, LIPG, RTL5, SACK1D, TPX2, RNF24, ZNF530, GATD3, PARVB, ZNF875, DPF1, SLC25A41, DLG3, NOTUM, KLK7, RSPO4, RFPL2, UBE2I, ATP6V0A1, ARMCX5, PCP4, ZNF668, PCSK1N, RTL10, PSPN, ACOT8, YPEL2, PRKCG, CNTNAP1, RILP, AP2A1, FMNL1, RAB40B, BAIAP2L2, FBXO31, ZNF285, LILRB5, TMEM74B, ZNF671, YJEFN3, TTC9B, HEMK2, ARSF, FUT1, SLC2A11, PRSS8, PSMD12, CDH13, GGA3, ADCYAP1, ZIK1, KCNJ4, PDXP, C1GALT1C1, DHPS, FAM133A, SERPIND1, ENDOV, RAPGEFL1, FLCN, DNAAF9, CRNKL1, MAFG, ZNF57, DOK5, HCN4, AR, MED9
Column: elife-70779-fig8-data2.xlsx-Raw_enrichment_results-Unnamed_1888
Caption: of the adjusted p-value of each term. See also Figure 8—source data 1 and **Figure 8—source data 2**  Enrichment results of the genes in the consensus module (colored ‘turquoise’)

Genes (92): ADPRM, MED9, TOP1, XIAP, NCAN, SLC35E4, FBXO31, NALF2, ZNF530, SHISAL1, MAP3K14, MBTPS1, ADRA1D, BAIAP3, GRB2, ZNF845, TTLL1, RAI1, ZNF814, TBCD, SPINT2, ZNF229, TULP2, GTPBP3, LENG9, NECAB2, ZNF569, WIPF2, ZNF77, NEFH, SYN3, CBLN4, ATRN, THOP1, PRSS8, RHOT1, ZNF587B, CILP2, NLGN4X, TMEM184B, JPH3, NPTX1, PDE4A, GCAT, DIAPH2, DIRAS1, IER2, MYO5B, RAC3, PRSS36, KPNA2, ATF5, TANGO2, ZSWIM3, FBXW9, ZNF668, TMEM74B, GPRASP1, HIPK4, ZMYM3, SLC25A23, CORO6, SLC35A2, JOSD1, COASY, CCT8, TMEM132E, SNPH, CACNG7, LPIN2, SACK1D, CABIN1, LRRC37B, HUNK, ZNF134, CITED1, JMJD6, POLR3F, PRDM15, MYADML2, KLK10, SNAP29, AIRE, NPTN, CFAP61, PIK3R2, XKR7, YJEFN3, DHX40, RPA1, PVR, BECN1
Column: elife-70779-fig8-data2.xlsx-Raw_enrichment_results-Unnamed_1889
Caption: of the adjusted p-value of each term. See also Figure 8—source data 1 and **Figure 8—source data 2**  Enrichment results of the genes in the consensus module (colored ‘turquoise’)

Genes (94): RHOT1, SLC6A4, KRT23, CD276, ZNF473, MCAT, THOC5, ZSCAN1, ARSG, RTL6, SEC23B, AURKA, HSDL1, BEX1, TNPO2, MBD1, ZNF551, PABPC1L2B, ZNF570, CILP2, CFAP410, CDKN2D, PIM2, TOP1, MIS18A, NHSL2, CATSPERG, EVPL, DUS1L, HAPLN4, ADORA2A, LIG3, TM9SF4, SPTBN4, RHBDL3, DNAL4, LARGE1, NLRP2, PTGES3L, CACNA1A, SRSF6, IGLON5, NOTUM, KLHDC4, CACNG8, RTN4RL1, CRB3, CLTC, RAI1, ADISSP, P2RX6, ZNF180, SLC38A8, RPTOR, AKAIN1, PBX4, TLE6, QTGAL, MLX, DLG3, ANKRD54, TMEM35A, ZNF331, FKBP1A, PRNP, UNKL, CTSA, TFF3, PRSS36, ZNF134, DCAF12L2, TRIM72, RAB3A, KCNJ4, JPH3, SNPH, TOMM40, ZNF554, ZNF154, TOM1L2, LHB, CRHR1, STS, PRKCG, UNC13A, THOP1, ZNF814, MFSD11, OSBP2, PRSS8, MAP2K4, GRIK1, CCDC188, INSM1
Column: elife-70779-fig8-data2.xlsx-Raw_enrichment_results-Unnamed_1890
Caption: of the adjusted p-value of each term. See also Figure 8—source data 1 and **Figure 8—source data 2**  Enrichment results of the genes in the consensus module (colored ‘turquoise’)

Genes (93): NUP50, URB1, PYDC1, TOX2, TOM1, CLCN7, TM6SF2, NAPB, NPTXR, PRSS36, CARM1, DRG1, SLC37A1, TCEAL1, TUBB4A, OCRL, VSIG10L, CA4, TTLL12, MBOAT7, SSTR2, ZSCAN18, TRIM72, CLPTM1, ZNF671, TIAM1, JOSD1, SLC24A3, CSTF1, CTU2, ZNF14, ZMYM3, UPB1, EPB41L3, KCNC3, KLHDC4, RHBDL3, VAT1, OTUD5, ZNF74, RTL5, GALR2, RETREG3, INSL3, GID4, LTBP4, SIRPA, ZSWIM4, CDC25B, CACNG7, CLUL1, PABPC1L2A, EIF3L, ADAD2, C17orf75, MYADM, SIRAL2, MBTPS1, DCC, SHROOM2, DRP2, BAIAP2, KRT17, MGAT5B, DPH1, ARHGAP44, TRPM2, ZNF554, RAC3, PBX4, PTPRT, INSYN1, SLC23A2, PVR, TLE5, FASN, GGN, FKBP1A, ZNF540, ZSCAN1, KIF3B, LIN7B, ZNF335, TOM1L2, RDH13, SLC7A4, PDE4C, ZNF556, NF1, MAST1, RAD51D, SPPL2C, NIPSNAP1
Column: elife-70779-fig8-data2.xlsx-Raw_enrichment_results-Unnamed_1891
Caption: of the adjusted p-value of each term. See also Figure 8—source data 1 and **Figure 8—source data 2**  Enrichment results of the genes in the consensus module (colored ‘turquoise’)

Genes (93): NAP1L2, AP5S1, ZSCAN1, ZNF556, C17orf75, NF2, HUNK, TOMM40, TUBG1, APPBP2, LRRC37B, CACNG8, GID4, PALM3, C19orf73, UTP14A, RBFOX2, UBE2L3, ZNF843, RNF157, PRR14L, ZSCAN18, SUMO3, ZNF14, NAA20, ZNF329, C20orf203, GNA11, NBR1, SYNDIG1, SGSM2, SLC12A5, NONO, SCARF2, EPS8L1, ZNF93, STOML1, TMEM200C, NLE1, PRKCG, GDAP1L1, YJEFN3, WFDC1, HAP1, WDR4, CBX6, LRRC37A, YIPF2, HSDL1, SSBP4, MBD2, NUMBL, TNFSF9, SRSF6, GEMIN7, KCND1, TK1, KCNN1, SIRPA, CTU2, ZNF814, FAM209B, MAPK8IP3, TIMM8A, ELAC2, SLC16A8, HAS1, DRG2, CSNK1D, TRIM72, CITED1, PSMD11, DUS1L, STK35, PVALEF, SPRED3, DNAL4, GARIN5A, LENG9, COG1, CDT1, FARSA, IFNAR1, SGSM1, HCCS, ADCYAP1, SIPA1L3, MPPED1, SIRAL2, PYDC1, GTSE1, ZNF57, CDS2
Column: elife-70779-fig8-data2.xlsx-Raw_enrichment_results-Unnamed_1892
Caption: of the adjusted p-value of each term. See also Figure 8—source data 1 and **Figure 8—source data 2**  Enrichment results of the genes in the consensus module (colored ‘turquoise’)

Genes (93): MEAK7, DPF1, CERK, ACLY, FRMPD4, GART, RHOT1, ARL4D, NSF, ARHGAP28, CDH22, CHGB, FOXRED2, COX10, ZSCAN1, BAIAP2L2, TUBG2, NHSL2, ZNF682, RAB27B, LPIN2, EGLN2, PRKACA, REX1BD, SLC16A2, RAE1, ZNF649, FASN, CLPTM1, PANK2, RAB37, SULT4A1, L3MBTL1, TMC2, CBX7, ASPDH, FITM2, GTSE1, CFAP61, ARHGAP36, MCOLN1, PGS1, NLRP2, SLX9, NPTXR, PPFIA3, STK35, DNMT3B, FAHD1, CILP2, ADAD2, CHIC1, RAB9B, YPEL1, ISLR2, BCAS3, CABP7, CELF5, RYR1, MNT, RUSF1, ZNF57, FSCN2, ERVK3-1, CDT1, PPP1R37, PKNOX1, APMAP, FOXK2, GLA, MIS18A, GRIPAP1, SMARCA4, DRG2, MBOAT7, PSMD11, DEPDC5, ZNF843, ZNF329, GRK3, PPP1R12C, CACNG7, ZNF77, AP2B1, MAST3, CBFA2T3, MYO15A, ZSCAN18, CDK5R1, PYDC1, KLHL22, RAD23A, PRPSAP1
Column: elife-70779-fig8-data2.xlsx-Raw_enrichment_results-Unnamed_1893
Caption: of the adjusted p-value of each term. See also Figure 8—source data 1 and **Figure 8—source data 2**  Enrichment results of the genes in the consensus module (colored ‘turquoise’)

Genes (92): ARMCX3, PI4KA, CACNG8, RNF24, ASPHD2, RLIM, WNT3, LRRN4, URB1, ZNF843, CAMSAP3, ASIC2, PRPS2, TLE6, ZNF544, TIMP2, CCDC157, NOP56, CBX6, ZNF778, MEIOB, NACC1, RDH13, RAP1GAP2, CACNG2, NECAB3, ZNF430, CDK5R1, FZR1, UBE2O, SLC17A7, AKAIN1, KRABD5, ZSCAN22, CYP2A6, SYT5, CYP1A1, CCDC120, ZNF329, TTPAL, CSNK1D, CCR10, ARHGDIA, ZSCAN18, INSM1, CBFA2T3, ZCCHC18, PNPLA5, SLC5A2, ADARB1, METTL2A, TP53RK, YWHAH, PIK3R2, MYO15A, ZNF385C, SLC16A2, STK26, ZNF77, EXOC3L2, TMEM184B, LILRB5, SLC5A3, ENTPD6, SPC24, HS3ST3B1, CAPN12, ADGRL1, RASL10B, PPM1F, SPINT2, USP10, GEMIN7, TOX2, WDR7, KCTD2, SYNGR1, DUSP3, PTPRM, LRRC4B, ALKBH5, PMEPA1, PBX4, ZNF66, RTL5, RHBDL3, KLHL26, U2AF1, WFDC1, TBC1D22A, ZNF610, RAB40B
Column: elife-70779-fig8-data2.xlsx-Raw_enrichment_results-Unnamed_1894
Caption: of the adjusted p-value of each term. See also Figure 8—source data 1 and **Figure 8—source data 2**  Enrichment results of the genes in the consensus module (colored ‘turquoise’)

Genes (90): C17orf75, MAP1LC3A, BMP2, TLK2, MPP3, PTPRA, SYNGR3, SERINC3, SNAP29, ZNF544, MGAT3, KCNJ4, BRSK1, ST8SIA3, MAFG, PPP1R12C, CPNE7, HNRNPL, CANT1, MEAK7, CYGB, PWWP3B, PVALB, MIEF2, PPP1R37, ZNF778, ALG12, SEC14L4, RAB3A, RLIM, NEXMIF, BECN1, IER2, KIAA0513, TRAPPC2, SYT3, RFPL2, IFNAR1, GGA3, GNAZ, MARK4, CLEC4G, RRP1B, WDR45, RPRML, PABPC1L2B, LENG9, ERVK3-1, CHAF1B, LMAN1L, PNPLA3, CCL3, RAB22A, TLE6, HS6ST2, ZNF584, RUSF1, RAB3D, PYGB, GDAP1L1, EPB41L3, ZNF286A, HPS4, NAPB, TMEM132E, ZNF714, TBCD, PCBP3, KCNH4, SCAF1, ZNF267, SULF2, P2RX5, ZNF14, SYNGR1, ALKBH5, GNA11, TAFA5, ARMCX2, MFSD12, ZNF528, AKAP8, CRTC1, ADRA1D, CATSPERG, ASIC2, MBOAT7, CYP2A7, FOXK2, RAB12
Column: elife-70779-fig8-data2.xlsx-Raw_enrichment_results-Unnamed_1895
Caption: of the adjusted p-value of each term. See also Figure 8—source data 1 and **Figure 8—source data 2**  Enrichment results of the genes in the consensus module (colored ‘turquoise’)

Genes (93): MXRA7, TTC19, HOMER3, GGN, RBFOX3, KRABD5, ATP6V0A1, ZNF584, ZDHHC15, DNAJC28, GRB2, MYADML2, NLRP2, LIG3, TLE5, GPC3, FBXO27, PRNP, ALG12, FZR1, ZNF132, TP53TG3D, COL6A1, LZTS3, NEDD4L, PKIG, BLOC1S3, WIZ, GNRH2, VAPB, CYB561, ZNF493, CACNA1A, PTGES3L, PABPC1L2A, SYNDIG1, MN1, AP2A1, FITM2, PLPPR2, MIEF1, ZNF681, CPNE7, MPP2, GLRA2, CPLX3, B9D2, IL11, SYN3, TMEM200C, GGNBP2, NTHL1, BCR, ERCC2, GGT7, KCTD17, RAB40B, PDE4C, RALBP1, ZSCAN22, KCNB1, BEX5, RADX, MAGIX, ZNF93, KPNB1, RDH13, PRR36, GSE1, PIP5K1C, QTGAL, MGAT3, SEC14L6, NEXMIF, SPATA2L, NANP, USP10, MOV10L1, ERVK3-1, SAMM50, PSMD11, SIM2, SHANK1, PLCB1, BRSK1, P2RX6, JOSD1, CAMKK1, MIEF2, TVP23B, ZNF534, TMEM132E, PDXK
Column: elife-70779-fig8-data2.xlsx-Raw_enrichment_results-Unnamed_1896
Caption: of the adjusted p-value of each term. See also Figure 8—source data 1 and **Figure 8—source data 2**  Enrichment results of the genes in the consensus module (colored ‘turquoise’)

Genes (93): ZNF324B, RIMS4, AVP, GART, GNA11, C16orf95, NOTUM, AP1S2, PARVB, ZNF726, GRP, MAGEE2, PKD1, ZNF584, ADCYAP1, UBE2S, ZSWIM4, RAD51D, FRMPD3, TJP3, SYP, AP1M1, CENPV, TBCD, CDK5R1, DHRS11, ZNF28, POLR1G, RDH13, PTPRM, EVPL, ZNF267, ATP1A3, ATP2A3, ZNF132, PANX2, ZSCAN22, MOV10L1, LARGE1, SERINC3, ATF5, ZNF830, HLCS, RYR1, RUNDC1, ACE, APMAP, DRICH1, PITPNB, TPX2, CBX8, DNAL4, PLCB4, HPRT1, MIEF1, SLC35E4, KIAA0513, NAP1L2, ZNF208, CACNA1I, MARK4, LSM12, TBKBP1, GNAS, COASY, TVP23B, ZDHHC15, SSBP4, SLC23A2, DDRGK1, KLK5, GSS, MFSD12, B4GALT5, VPS35, SUGP2, TGFBR3L, EPS8L1, IL11, ELAVL3, TMSB15A, FANCA, ZNF682, SSTR3, SPATA2L, LRFN1, GATD3, FTCD, VAPA, JMJD6, SACK1G, ULK3, SLC7A4
Column: elife-70779-fig8-data2.xlsx-Raw_enrichment_results-Unnamed_1897
Caption: of the adjusted p-value of each term. See also Figure 8—source data 1 and **Figure 8—source data 2**  Enrichment results of the genes in the consensus module (colored ‘turquoise’)

Genes (94): XKR7, B9D1, PABIR2, TIMM50, PDXP, VSTM2B, MRM1, ZBTB45, GALR2, TP53TG3D, ORC6, RAB12, RAC3, QTGAL, ZNF626, GSE1, ELL, CDS2, ATRX, RAB26, ZNF653, FAM219B, AIRE, GRIK5, DENND6B, CACNA1I, ENTPD6, LPIN2, LIG3, ASIC2, UBOX5, SPIRE2, MFSD11, FOSB, NLE1, ZNF287, PANX2, UBE2G1, SNAPC2, DYRK1A, PALM3, LAMP5, KCNH6, ZNF628, ADSL, CACNA1F, YWHAB, DNAAF9, CBX4, RTL6, EPS8L1, PIP5K1C, ARMC6, ZNF468, TOM1, MATK, MRPL10, ZNF681, PCNT, FBXO31, OSBP2, SPATA2, ERCC2, NPTXR, UBE2L3, ARMCX5, HDAC5, KLK7, CHIC1, FANCA, VPREB3, MMP24OS, MAGEE2, ZNF584, ZNF473, SACK1G, LSM14B, CAPN12, SLC5A3, ACSL4, MLX, ZNF324, VAT1, NAPG, CELF5, ZNF132, PKIG, UBE2S, SLC35E1, SYAP1, XBP1, SYT5, MC4R, ZNF324B
Column: elife-70779-fig8-data2.xlsx-Raw_enrichment_results-Unnamed_1898
Caption: of the adjusted p-value of each term. See also Figure 8—source data 1 and **Figure 8—source data 2**  Enrichment results of the genes in the consensus module (colored ‘turquoise’)

Genes (93): ZNF324, JPH3, CBX6, C19orf12, TBC1D16, BCAS4, SBF1, IGSF5, RTL8B, ZNF628, CHAF1B, ZNF66, SPIRE2, RASD2, TJP3, PRKACA, BEX1, RAD51D, ZNF132, TOMM34, SLC25A17, GNAL, RBBP7, PAK5, RTN2, SPNS2, VPS35, PPP1R3F, HDIP1, PGK1, CCDC106, TCF25, FASTKD5, RETREG3, RNF112, ZBTB45, PYGB, KLK10, FOSB, AKAIN1, CFAP410, CASKIN1, SELENOV, KREMEN1, HROB, RNF157, YPEL1, ZFR2, CTXN1, SLC2A11, MGAT5B, ECSIT, ZNF574, ACACA, FZR1, KCNC3, ZNF726, FASN, TRPC5, ZNF845, RPP25, RALBP1, CCDC144A, NBR1, NUP50, PPP1R12C, MMP24, ZCCHC3, CCDC47, RLIM, SS18L1, INPP5J, ZNF324B, C16orf95, ADSL, ADCYAP1, PPP6R1, GCAT, REX1BD, B9D1, MED26, HNRNPL, ATRN, IL17RA, KCNK15, TMEM132E, CHGB, SP6, SLC25A42, MAGEE1, AP2B1, TM9SF4, RNF152
Column: elife-70779-fig8-data2.xlsx-Raw_enrichment_results-Unnamed_1899
Caption: of the adjusted p-value of each term. See also Figure 8—source data 1 and **Figure 8—source data 2**  Enrichment results of the genes in the consensus module (colored ‘turquoise’)

Genes (93): KLHDC4, TUBG1, SLC47A1, SIM2, ST13, PRDM15, SGSH, MYBBP1A, TRMT6, RASL10A, ADGRL1, CCDC106, USP27X, MAPK8IP2, ZBTB45, TK1, TADA2A, ORC6, RTL8C, TNFRSF11A, NLE1, ADNP, FBXO31, MC1R, GINS1, LPIN2, ASB16, TRPM2, ZNF430, EIF4ENIF1, SPAG4, PEX26, KCNS1, GH1, FOXRED2, RIMS4, ZFR2, ARL4D, HRH3, ZNF324, SYT5, DYRK1B, MLST8, MCHR1, TCEAL1, LZTS3, BORCS8, NHS, PNPO, HTR2C, OPA3, RINL, NETO2, ATRX, EPB41L3, ZCCHC3, MYADM, SIRAL2, CHMP1B, CCNE1, ZNF441, CBX7, ADISSP, ATCAY, ZNF324B, VSTM2B, TCF25, CABIN1, ANKEF1, GARIN5A, EPN1, UBE2S, VAPA, IGLON5, TMEM59L, RNF112, ELAVL1, GALR3, TMEM38A, CSNK1D, PRPSAP1, NRSN2, RTN2, LIG3, C20orf203, NEXMIF, RPS6KA6, DEDD2, MFSD12, SCAMP5, RASL10B, MAPK1, PLD6
Column: elife-70779-fig8-data2.xlsx-Raw_enrichment_results-Unnamed_1900
Caption: of the adjusted p-value of each term. See also Figure 8—source data 1 and **Figure 8—source data 2**  Enrichment results of the genes in the consensus module (colored ‘turquoise’)

Genes (89): WDR44, NANP, NAPG, PGBDF, ADORA2A, PIP5K1C, SIN3B, DDRGK1, PISD, RBM12, AKAP10, TFF3, RAI2, PSMC4, TUBG2, HDIP1, SYS1, YWHAB, CDH7, CTU2, ZBTB45, SLC47A1, DNMT3B, TSHZ3, SLC25A17, SHANK3, SMIM10L2B, TUBB3, PPM1F, ZNF714, MPPE1, AP1B1, C19orf12, ITFG1, LRRC4B, NUDT10, ZNF324, KLHL26, ZDHHC15, SLC26A11, SCN4A, AP2B1, ADAMTS10, BMP2, PRKCG, UBE2O, JPH3, CDC25B, ALOX15, PGS1, KCNG1, SNAP25, DLGAP1, NCAN, MC1R, HDX, QPCTL, SLC1A6, NMRK2, ZNF526, VSIG10L, FBXO27, ZSCAN5B, FBXO22, ANKRD54, L3MBTL2, RAD51D, PPP6R1, TMEM200C, DUSP14, ZNF628, SUMO3, FOXK2, PRR15L, GTSE1, TMUB2, KCTD17, SYNGR1, CABLES2, ZCCHC3, PGK1, ZNF69, DUSP3, FLCN, TRIB3, EPN1, TUBA8, HLCS, PGP
Column: elife-70779-fig8-data2.xlsx-Raw_enrichment_results-Unnamed_1901
Caption: of the adjusted p-value of each term. See also Figure 8—source data 1 and **Figure 8—source data 2**  Enrichment results of the genes in the consensus module (colored ‘turquoise’)

Genes (91): RANGAP1, MCTS2, TIMP2, TBC1D3L, DMWD, EEF2, ISM1, PIGT, BRSK1, DLGAP4, TBC1D22A, CACNG8, NETO2, AKAIN1, RPS6KA6, ZCCHC18, TMEM266, SLX9, AFG3L2, SLC37A1, GSK3A, L3MBTL2, TJP3, ZNF280B, TOMM34, YJEFN3, TUBB3, GNAL, SMIM10L2A, MGAT3, ANKRD27, GLTPD2, PTPRM, TMX3, UPB1, CCR10, RAB40B, ATP9A, ZNF562, MAGEE1, ELFN2, AKAP10, RNPS1, MPP3, GID8, AP5S1, CDT1, DNAAF9, SYT3, USP22, ATXN7L3, OCEL1, DEF8, ZCCHC3, LRFN1, DEPDC5, NFE2L1, CCDC106, APOOL, TMX4, NECAB3, MED9, EIF3L, SCML2, NEFH, TMEM191B, NLE1, CYGB, NUDT11, CCL3, ENDOV, LRRC37A3, NRSN2, ZSCAN5A, CRTC1, ZNF317, ZNF878, ZBTB45, KLHDC4, ZSCAN5B, AKAP8, HAS1, PHKB, ZNF546, ACR, NKRF, DYRK1A, RASL10B, CSNK2A1, ZNF493, CCNE1
Column: elife-70779-fig8-data2.xlsx-Raw_enrichment_results-Unnamed_1902
Caption: of the adjusted p-value of each term. See also Figure 8—source data 1 and **Figure 8—source data 2**  Enrichment results of the genes in the consensus module (colored ‘turquoise’)

Genes (90): DOK6, EPB41L3, TDRD12, TAFA5, CEP76, CNTNAP1, KCNS1, CANT1, NPTX1, ZFP64, RAI1, CHRNA4, ZNF559-ZNF177, RGS9, TBCD, KCNJ12, MINK1, USP22, ZNF563, SGSM1, YWHAH, PEAK1, UBE2Z, SLC9A6, HDX, EPN1, ADARB1, CIC, HOMER3, RAB12, PIN1, ZNF667, PLCXD1, CBFA2T3, ZNF582, BAIAP2L2, MIEF1, TSHZ3, THOC5, CDKL5, ATRX, MYPOP, MAGED4B, ZNF711, PLCB1, MATK, PDXP, WFDC2, TIMM50, DGCR6, SRXN1, MAP1LC3A, CHMP1B, AP2B1, GPR179, TRIB3, WDR4, ZNF208, NDUFAF5, JMJD6, ATRN, RSPH14, ZNF649, ZNF780B, RADX, KLK10, MBOAT7, PBX4, IL11, SCRT2, ABCA3, CTU2, RNF113A, ABHD8, ZC3H7B, NDRG3, DEF8, LONP2, WIZ, PANK2, TPX2, ASMTL, MPP2, RUNDC3A, PRDM15, GGNBP2, ITFG1, PGBDF, ZBTB7A, ZCCHC3
Column: elife-70779-fig8-data2.xlsx-Raw_enrichment_results-Unnamed_1903
Caption: of the adjusted p-value of each term. See also Figure 8—source data 1 and **Figure 8—source data 2**  Enrichment results of the genes in the consensus module (colored ‘turquoise’)

Genes (92): PKNOX1, CYP24A1, EID2B, MACROD2, ACOT8, FGF13, RHOXF1, LINGO1, KCNJ4, IGFL4, ZNF562, RTTN, SEH1L, SOCS7, ADSL, TMEM200C, TBC1D8B, ZNF778, ARSL, ANKRD27, MPPE1, KCNQ2, ASMT, NOVA2, RPTOR, SYN3, KCNJ12, ZSCAN5B, ALG12, NIPSNAP1, DBF4B, RBFOX3, C17orf107, DDA1, PGK1, SUGP2, MTCL1, RASL10B, CLTCL1, XKR7, GRK3, LSM12, RS1, DHPS, SLC37A1, ZNF615, GPATCH1, PAFAH1B3, LAMP5, ADISSP, QTGAL, ZNF711, IGLON5, FAM110A, GCAT, CDT1, DBNDD1, NRSN2, UBE2S, ZFR2, CCNF, NOS2, DHRS11, DIAPH2, GGNBP2, MAP3K10, ZNF667, PCBP3, FAM156A, ZNF14, EPS15L1, CSNK2A1, DSN1, GGT7, SHD, ANGPTL6, ZFP28, PHOSPHO1, CREB3L3, SYS1, PHKB, TOM1L2, RNF24, ZNF91, BECN1, N4BP1, MGAT5B, TEF, SCRT2, GNAZ, CACNG5, LILRB5
Column: elife-70779-fig8-data2.xlsx-Raw_enrichment_results-Unnamed_1904
Caption: of the adjusted p-value of each term. See also Figure 8—source data 1 and **Figure 8—source data 2**  Enrichment results of the genes in the consensus module (colored ‘turquoise’)

Genes (93): CBLN2, L3MBTL2, SEPTIN5, PCSK2, TM9SF4, CSDC2, TRMT2B, BCR, WDR88, G6PC3, IDH3A, PDHA1, ADCYAP1, ARHGAP28, TRIB3, PAK5, LDOC1, CBLN1, HAS1, ZSWIM3, EEF1A2, LENG9, MRM1, TTC9B, ARMC6, CBX8, CPNE7, NXPH3, CAMTA2, HDX, ANKRD24, BAIAP2, SEZ6L, DHRS11, LONP2, GPR173, DOK5, EPOP, CDC25B, TEDC2, NLGN4X, GSS, MOV10L1, ADRA1D, GRIA3, ZNF93, RALBP1, LARGE1, STS, SRC, ICAM5, ZSCAN5A, DOC2B, TK1, NF2, PTGES3L, GTPBP3, SLC35E1, FRMPD3, PPP2R1A, DNAL4, ZFP28, FBXW9, CHM, NLK, SRXN1, EIF3L, NOS2, ZNF681, WDR4, ADAM11, ZNF470, ZNF628, FSD1, DBNDD1, RSPO4, PIN1, GGNBP2, RNMT, PRR19, GID4, IGFL4, DYRK1B, AFG3L2, ATCAY, PPP5C, U2AF1, COL6A1, TDRD12, FAM110A, PIGT, CBFA2T3, CACNG4
Column: elife-70779-fig8-data2.xlsx-Raw_enrichment_results-Unnamed_1905
Caption: of the adjusted p-value of each term. See also Figure 8—source data 1 and **Figure 8—source data 2**  Enrichment results of the genes in the consensus module (colored ‘turquoise’)

Genes (93): ZNF626, SLC16A8, ACOT8, VAPA, ACACA, CACNG1, ZGLP1, ZNF726, DHRS11, PLD3, PKNOX1, FAAP24, PANX2, ANKEF1, GNB1L, ZNF470, SHD, RPH3AL, TBC1D24, MMP24OS, TSPYL2, ZNF778, DESI1, CSNK2A1, FTCD, CABP7, PTPRM, NLK, TNPO2, CBX6, MRM1, SLC2A11, DOC2B, SLC25A42, KAT14, PRNP, RRP1B, CEP76, TIPE1, TIMM8A, ASPHD2, N4BP1, PPP5C, LPIN2, EFTUD2, PSMC4, HDAC5, SHFL, NAP1L3, UNC13A, PGS1, CCDC106, ZNF610, BLCAP, TMEM97, PANK2, XIAP, ZNF519, SPOP, SHROOM2, HEATR3, NETO1, NMRK2, MED26, CALM3, LRP3, TOM1, RUNDC1, SMIM17, CTSA, SCRT2, KIF3B, DRG2, SPATA2L, PIP4K2B, APOOL, RANGAP1, GP6, ZNF649, PVALEF, SH3KBP1, STMN3, CBLN4, DNAJA4, SNPH, ZFP3, TMEM145, SLITRK4, ZNF582, ACSL4, STS, CBX4, RSPO4
Column: elife-70779-fig8-data2.xlsx-Raw_enrichment_results-Unnamed_1906
Caption: of the adjusted p-value of each term. See also Figure 8—source data 1 and **Figure 8—source data 2**  Enrichment results of the genes in the consensus module (colored ‘turquoise’)

Paper: PMC9005191 (part 135 of 167)
